Gene lists read by software from the paper's tables and supplementary files (Rummagene). Names were converted to human gene symbols, whatever the organism studied; row order is not kept.

Genes (7): APC, FGFR1, NF1, SMARCB1, DICER1, RB1, TP53
Column: cd-21-1094_supp4.xlsx-Tabelle1-Common_germline_alterations
Caption: Click here for additional data file

Paper: PMC9401511
